Paper: PMC10611464
Gene lists read by software from the paper's tables and supplementary files (Rummagene). Names were converted to human gene symbols, whatever the organism studied; row order is not kept.

Column: fcvm-10-1264901.nxml--Primer
Caption: Germany were used for qRT-PCR. All primers were purchased from QIAGEN GmbH (Hilden, Germany) (**Table 3**)  List of used primer for qRT-PCR. All primers were purchase by Qiagen GmbH, Hilden, GermanyHumanACTBGAPDHTBPCCR7CCL17MouseVPAC1IL-10TNF-αIL-6LOX-1CD36
Genes (9): ACTB, CCL17, CCR7, CD36, GAPDH, IL10, IL6, TBP, VIPR1
